Paper: PMC6370674
Source: Rummagene, which extracts columns of genes from supplementary tables. Genes are given as human symbols even where the study used another organism, and not in the table's order.

Column: Data_Sheet_2.docx-0-Gene_symbol
Caption: TNF Receptor Superfamily Member 11b (TNFRSF11B), interferon regulatory factors (IRF4 and IRF8) and CD83 (**Table S7**)  Expression levels of commonly up regulated immune-related genes among largemouth bass against N. seriolae and gray mullet against L. garvieae. Each expression data indicated fold-change (log2) of bacterial infection/control groups  Click here for additional data file
Genes (36): ACOD1 ADGRD1 AICDA ATF3 AUH BATF BHMT BNIP3L C4A CAD CARS1 CCL19 CENPM CHAF1B CHEK2 DCN DHX30 FCER2 GAMT GINS3 GPR17 HBE1 HBZ MTHFD1L MTPAP MX1 POLE PON1 PSMA2 RSPO1 SLC2A6 SNCA SOCS1 SPC24 SSX2IP STEAP2

Column: Data_Sheet_2.docx-5-Gene_symbol
Genes (7): CARD9 CCL21 CSF3 PLA2G15 SLC11A1 TLR5 TLR6

Column: Data_Sheet_2.docx-6-Gene_symbol
Genes (5): CD83 IL6 IRF4 IRF8 TNFRSF11B
